Paper: PMC10102122
Source: Rummagene, which extracts columns of genes from supplementary tables. Genes are given as human symbols even where the study used another organism, and not in the table's order.

Column: 41467_2023_37699_MOESM8_ESM.xlsx-Supplementary_Figure_5l-Unnamed_1
Genes (29): SLC38A2, GCSH, PSPH, PDHB, PSAT1, MTHFR, GSS, SLC1A4, SDS, PDK1, PHGDH, MTHFD2L, MTHFD1L, AMT, MAT2B, SLC1A5, MTHFD1, PDK2, SHMT1, DNMT1, PDK3, SLC38A1, DLD, MTHFD2, SHMT2, AHCY, DLAT, PDHX, MAT2A

Column: 41467_2023_37699_MOESM7_ESM.xls-Supplementary_Data_3-Unnamed_1
Caption: chromatin using sequencing (ATAC-seq) in cells treated with vehicle or serine, respectively (Supplementary Data **3**)  Supplementary Data 3
Genes (1362): NR3C2, EMP1, C1QB, SERPINB13, PSMD1, C4orf51, GREB1, KIF14, GPR174, TRPM1, CENPW, PIK3R6, HIPK3, MAX, MINAR1, HTR3A, LY6H, LILRA2, E2F5, TMEM248, TAGAP, TESPA1, ATP2C2, ADGRB1, PNMA6E, LARP1B, ACACA, OLIG3, FCRL5, BBS9, DAZL, RIN3, BRD4, SEMA6A, ENPP6, ELL2, GALNT3, CPLANE2, RC3H2, TRIP11, BRINP2, ADAM12, CHRNA7, OSBPL9, NBPF1, IL21, GAB4, GPCPD1, ATP1A2, UQCC1, SLC25A26, SMYD3, PPP1R13L, DTNBP1, GPR160, ZNF19, GPRIN3, DLGAP5, ABTB2, CTSC, STYXL2, TMEFF1, PRCP, FBXO32, USP24, GPR83, SVIL, LTBP1, PRKCB, PLA2G2E, CUL1, NFIB, SLC7A7, CD300A, GRAP2, CYRIA, HBP1, CDH9, CUZD1, SEMA5B, SLC7A3, MICAL2, SMAD4, PPID, OR5H2, COL7A1, CITED1, CAST, ADGRG2, PELI2, UTF1, LAX1, CIZ1, COLQ, ABCB4, MYRIP, DERA, DKK3, ANK3, RFX3, MMP23B, LSM14A, IGDCC4, ZFP64, TRAPPC9, ULK1, ACOT12, PLEKHM1, CDK6, PLPPR1, SLC38A6, SC5D, NXN, NLRP3, SARDH, GABRB3, EEIG2, MYO5B, PARD3, TMCC1, TRPM5, DLG3, GPATCH2, PLA2G4C, TACR3, IL17RE, SLC7A1, MMP14, DHRS3, CEP162, RIN2, PPP2R2C, VRK1, EMC3, CYTH3, CNOT10, ANKRD6, SHANK2, ABCA10, OR1E2, P4HA3, ST14, PJA1, RERE, ZNF236, STARD8, TGM3, DAPP1, MT3, TRAF3, APLF, AIFM2, ANKRD17, MRPL36, ZNRF2, ZNF595, SPAG16, DOCK5, KLHL3, DSC1, TSPAN33, KDM4B, LIMS1, STARD13, LSM8, MOK, TMEM273, HIF3A, ACAD10, CAMTA1, SLC25A38, DAB2IP, CRTC3, IQGAP1, TBL1XR1, CNTNAP2, SLIT1, RNF182, HBZ, KCNMA1, EVL, BMP6, MEMO1, GALNT10, POU4F3, GPR135, TAF2, FAM171A1, STAT1, MTUS2, NKIRAS1, HSPB3, CCDC190, DR1, UTRN, ABLIM2, PSMD6, FAM110D, CYP11B2, TMC6, CCDC81, LRRC41, HLA-DOA, DNAJB6, CXorf58, SDK2, KDM2B, UBXN11, RUNX2, TIAM1, SGPP1, GCC1, FLT1, FOXK2, HELZ, TMEFF2, CFAP69, AP1B1, ZDHHC2, FRYL, PLB1, PINLYP, CASP10, GAS7, GATB, EXOC3L2, CTR9, KRTAP5-7, SPEF2, TRMO, IHO1, C6orf118, RPS14, BLOC1S3, LRMDA, PLAAT4, SNRNP200, KCTD12, LEMD3, BSPH1, MMP9, PANX1, VPS13A, HAGH, PEMT, AMMECR1L, MELK, KRT8, IGSF11, MBNL1, PLXNC1, SHOX, SCRN2, SPOCK3, FAM204A, TRIP12, MATN2, TNIK, BFSP2, ALPL, PLA2G4A, ARID5B, COL27A1, PCCA, TCERG1L, BMPR2, NFIA, UNCX, CUEDC1, MITF, TRAF3IP3, PDE10A, ZNRF3, TNNI1, MKS1, XYLT1, SHC3, ANO2, MICALL2, SRSF12, GALNTL6, CEP89, ELN, IRGM, SMAD7, RCVRN, DEPDC4, LRP12, APIP, ZNF883, TANC1, XIRP2, TMEM131, NTNG1, AKAP9, C3orf52, DYRK1A, TCEAL9, NUDT10, GRIK4, SH3BP2, RPH3A, SLC22A23, SCN2A, SPNS3, MOXD1, PARD6G, DISC1, VPS35L, ARHGAP35, AAK1, TTLL3, AKNA, KDF1, TBC1D24, CYP24A1, GPR55, WIPF3, TSHR, CEP44, UBE2G1, RFT1, TTLL4, ARRDC3, CCDC149, UAP1, B4GALT6, MAP3K13, MUC5AC, DZIP1L, PABPC3, SLC13A3, KIAA1549L, INSYN2A, NDUFA12, HNRNPC, FHL1, KIAA0040, EDAR, TNRC6A, AFF3, DYSF, HINFP, C6, SLC4A5, NANS, BEX3, TRMT9B, FCGR1A, TCEA3, SMC6, MECOM, PAX2, SYNE2, SPAG1, EVI2B, WDTC1, CCNYL1, UNC5D, SLC61A1, PIEZO2, C6orf58, SMIM15, PDIK1L, ANGPT1, BTBD2, PCMTD1, GABBR2, MAP10, PRKCI, MRPL48, SMG7, NEK1, WNT10A, PRKCE, CFAP299, NCCRP1, STK10, NF1, VPS8, RAP1GAP2, PRKAR2B, SPRN, OAS2, RAC2, TARS3, RALA, VMP1, TFEB, XYLT2, RP1, SLC36A3, KIAA1217, TMCO4, TRIP4, FBLN7, PGM1, ATP2B2, SLC35C1, PRDM15, CRIP3, RABGAP1L, TRABD2A, AKAP4, COX10, CHST1, SAMD4A, SRCIN1, NFKBIZ, GZMB, ULK4, PLK3, CARTPT, MDGA2, ARHGAP24, MIX23, C14orf132, CDC42EP4, RBFOX3, KIF5C, SORBS3, TFPI, CD226, TMEM220, P2RX7, ELMO1, PDK1, MMRN1, ZDHHC11B, MRTFA, SPOCK1, SLC20A2, PHACTR1, ZNF536, SCMH1, CTIF, TBXAS1, GLRX5, SERPINA1, CACNG5, PHF3, ATF7IP, BTLA, STAT3, RNASE6, ZNF638, EFHB, CTSL, INO80C, GMDS, IRAG2, MTSS1, EP300, CMA1, CRCT1, RFX8, GRB10, CDCA7L, SRFBP1, FGD6, CXCL17, MAIP1, ARHGAP25, CPNE3, ITPR2, MYD88, CDH7, CYP4F8, TMLHE, KLHL36, ZBTB7C, NYAP2, BDNF, OTOP1, RBBP8, SAMD12, MFAP3L, ST3GAL2, BEX1, MVB12B, FADS2, GPR142, TEC, ITGAV, AFAP1, RPTOR, ZFTRAF1, ST18, ALLC, FANK1, SEC22C, SHROOM3, PIR, KDM4C, AFAP1L1, FNDC3B, TWIST2, TIFA, FBXO27, IL23R, LGALS8, LDLRAD2, STK4, APBA2, TXNDC5, WDR31, SUSD2, SIL1, C4orf17, CRLF2, PDLIM1, SPIDR, ANKFY1, GLYATL1, DDX46, USP7, CYP3A5, SMURF2, SERPINA12, MYO18A, PRICKLE2, FLNB, DOP1B, RPA3, CDH17, MKLN1, ATOH1, CTPS2, ATP6V1E2, FOXN2, EIF3E, IFNG, CNBD2, GRIK5, PDE4D, PGAP4, DGLUCY, MOV10, FOXP4, TCF7L2, PPARGC1B, COBLL1, KRT6A, CLASP2, TMEM163, XK, PIGU, PXK, TRIM26, MCF2L2, MCPH1, SYNGR1, MIER1, SULF2, MAP7D3, AUH, HDDC2, PALM3, KAZN, TUBGCP6, LGR4, ARSG, PLXNA1, SUGT1, HDAC9, GPR82, C3, FAM135B, URGCP, GAPDHS, MTMR7, KCNG2, CENPK, SERAC1, CALD1, IFNA1, SLC46A2, HNRNPLL, FAP, FXYD6, NOL8, MANBAL, BLOC1S5, SUCLG2, LHX1, ARHGEF3, TAFA5, RAB5A, RALGAPA2, SNPH, INPP4B, MAPK10, AGMO, PRM1, TBC1D5, B3GNT3, SHANK1, YAF2, ASXL3, GALNT14, RXYLT1, RFX5, PLXNA4, GLIS3, UCHL5, SUV39H1, TRPC6, CYFIP1, P2RY8, MERTK, ETFA, MPPED2, DAPK1, C11orf97, PLCB1, KCNQ2, EMILIN3, QPCT, SERPING1, CCR6, RCAN3, PKNOX1, CACNA1D, ALDH1A2, MICAL3, RELN, AHI1, PARP11, DPF3, SBSPON, PPIP5K2, KYNU, TASOR, NRIP1, HELZ2, FTO, CHD6, C16orf82, CSMD3, DUSP9, PTPN2, CDNF, GSTCD, FAM180A, SUPT20HL2, BHLHE23, CDC42BPA, HADHB, CFAP91, SLC39A5, LCP1, FRMD4A, SORCS2, SCNN1A, PLXDC2, PRELID2, ERN1, PSIP1, DUSP7, FRY, MSRB3, SERPINB6, CACNA1B, CLDN19, NBPF26, DYNC1LI1, PBX4, PIK3CD, PPP2R2D, CHD9, PLK2, MN1, MAP2, HAAO, LYZL1, CDC16, NINL, GNGT2, MID1, EGLN3, PGBD5, VWA3B, FYN, RGS9, PDE8A, CDC42EP3, PRKCA, AGPAT3, NEURL1, NCOR2, RRM1, SNX18, ADARB1, LDLRAD4, GSN, RUSC2, MBP, MSI2, KSR2, CRISP3, AAGAB, PODXL2, MIPEP, PSTPIP2, SH3RF2, SYBU, MPP7, ABRAXAS1, PHTF2, METAP1D, TRPV4, TGM4, ZBTB8A, HIVEP2, ITGA8, CASKIN1, IFT70A, NMRK2, OCA2, SP140, MTMR2, CEP295, YIPF7, PLAGL1, LYRM9, TINAG, CACNA1A, PLEKHM2, MAPK14, PDGFC, TBC1D2B, KALRN, POLR1A, RNLS, PARD3B, LDLRAP1, SYNJ1, DIP2B, PLXNA2, MEX3C, UBAC1, PCDH8, ACVR2B, OR2T33, LRPPRC, OSBPL6, RASD2, GPR179, GOLIM4, RIMKLB, DNMBP, C10orf90, EIF4G3, LAMA1, PRDM16, P2RY4, COLEC12, RUFY3, MYL4, SPP1, CD200R1L, GAB3, FAM194C, SLC41A2, SGMS1, NFIL3, TBC1D8, CASZ1, CFAP100, BNIP5, LGALS2, IFT81, MS4A4A, PTPN1, ADORA2B, ERCC3, PLBD1, GFRA1, SYNJ2, KCNH2, NRAP, EIF4ENIF1, ANKRD26, FOXL2NB, VPS26C, RXRG, CC2D2B, ENTREP2, DOCK1, RBBP6, CCDC185, CARMIL1, KCNC2, CHST4, ETV6, DLEU7, PPA1, EFNB1, RTP2, TGM6, SPATS2L, INTS9, CASP5, TOGARAM1, SLC25A48, CEP57L1, PTPN12, CHAD, PRDM5, C8B, COL4A2, DHRS4, LYRM1, EVI5, KLHL38, OR10P1, CDH3, PTCHD1, FGGY, RNF152, CRMP1, RAMACL, CDKN3, STAM, ZSWIM4, HLX, SEL1L3, ESYT2, SCNN1B, EXTL2, GYS2, SCIMP, DYRK4, DLGAP1, OR52N2, NRCAM, OR13A1, IFNL1, CRACR2A, UTS2, IFI44, FBH1, ABCC4, TEX51, ABCA8, MAN2B2, METTL9, CA8, BLVRA, VPS41, SNX14, TRAPPC13, ACVR1, SF3B5, TEAD1, SLC22A8, ARID1B, SUMO1, ETFB, RAB30, PTPRK, PIK3C2A, NYX, NF2, ANOS1, MLN, LIG4, OXCT1, NDRG1, RALGPS1, DTX2, EPPK1, OSBPL3, VAPB, TAGLN3, CDK5RAP1, SPATA3, HDAC4, CCN6, GPR39, GALNT13, C1QTNF2, CR1, ANTXR2, DDX25, EGFR, INHBA, EXT2, CACHD1, SOAT2, ALPG, RBM27, MBNL2, ZNF43, TPD52L3, ELOA2, SFTPD, CCDC141, RICTOR, SVEP1, CCER1, PEAK1, MYT1L, TMEM150C, ZNF182, UVRAG, GMCL2, MTRR, SPRED2, TP63, ARID1A, LRRN3, UBQLN1, KLF9, SOCS2, GCNT4, NCF2, ZNF20, CYSLTR2, PRKN, SYNPO2, ARHGAP5, ABCB11, BLM, TMEM64, VANGL1, METTL16, ABI2, PAK5, GNAO1, PLCL2, GPR137B, MPP2, ATP8A1, TRPC3, CEP128, ANKRD28, PDCD11, TSPAN2, NKAIN2, DIAPH1, AUTS2, DCUN1D4, SMIM43, OTOA, GPR12, TCF4, DENND2B, SLAMF1, FAM114A2, ITM2B, WDFY3, CCDC57, TPO, CHMP3, PRIMA1, PANK4, GCLC, LYSMD2, IKBKB, AFF1, PLPP4, SMARCA4, PCNT, AP1S2, NBAS, RHCE, CLNS1A, STK39, SCN7A, PAGE4, CRTAC1, TCF12, GRIN2B, NOS1AP, PNLIPRP3, SIRT1, DAB2, XDH, TBC1D26, MYO1A, ASS1, RASGEF1B, GPR25, SCRG1, CAMK2B, CHRDL1, BMPR1B, TRIM31, SAMD9, DNAAF11, CYP3A43, NOL4, COL6A6, CD36, FFAR2, ITGAM, ARHGAP6, IREB2, TLE3, ZNF444, FIP1L1, CENPP, SSBP2, UTP25, DCDC2, PHYHIP, JAKMIP1, CD53, FAM114A1, CSNK2A3, TTC23, PKIB, OSBPL2, RECK, RNF24, ATG7, PPP4R4, TRPM7, TMC7, ZNF462, STRN3, SPINK14, RUBCNL, FBXL20, SACS, TRIM29, GRIP1, TMEM100, FBXO47, RBKS, ANKS1B, ST7L, NCOA7, MAP3K1, RACGAP1, SLC12A5, OSBPL11, PLD1, RHOB, DLG1, VIRMA, CPA5, PTGER2, TOM1L1, ROCK1, ASAP1, PTPRO, SLC37A3, WDR59, GIMAP7, EPHB1, ZCCHC7, ATP8B3, RSF1, PHLDB3, YTHDF2, IKZF3, BANK1, PPP1R36, KIF1B, KCNK10, NEK6, MROH7, TRIM69, PCM1, PDZD2, TNXB, ITGA9, CDK13, SIGLEC5, SYDE1, MYCBP2, MED15, ACSM4, TMEM178A, SCNN1G, ENAH, PRSS56, CTNND2, ATAD2B, HTATIP2, MAPKAP1, REPIN1, LRIG1, ANKRD31, MYO5C, BPTF, MFAP4, TMOD3, DDHD1, CEACAM16, HAUS1, RIPOR2, CYTH1, SLC7A8, SKOR1, STAC, ARHGAP15, ESF1, TXNDC2, CCDC175, SEPTIN9, PSMD5, UBE2E3, P3H2, TSEN15, KCNAB2, PEBP4, CACNA2D1, NDEL1, TLE4, FGL1, DMXL2, USP42, CNKSR3, RHEX, SLC24A2, TMPRSS5, GLIPR1L2, RNF212, SLC15A1, DENND10, THADA, ZBED8, CITED2, ACTR3C, CA10, ERVK3-1, PCDHA4, MYLK3, SLF1, CCDC6, RGS6, DIRAS1, SYNE1, IL37, PDZRN3, KCTD16, CRY1, CHRM3, DIABLO, ATXN7L1, TRAK1, AP4E1, PAM, AHNAK, AKR1B1, SEMA4B, KDM6B, IFT54, ADAMTS20, STS, DRC1, SLC9A7, ADAP1, DAB1, LTBP2, IQSEC1, MAG, PARP4, MGMT, CDH6, PRSS2, PTPRA, HSPBP1, ZBED1, SSX2IP, SIK3, PPP1R3A, RAN, WSCD1, EPB42, ADGRA3, ACTL9, UBR1, XPO4, PITPNB, GAK, SPRY1, GRM7, CPNE4, SFXN4, TRAPPC2, SDSL, RYR1, CMKLR1, ITPK1, PDE1C, RFX2, PDE4B, ELAPOR1, LOXL4, OSBP2, ERCC6L2, RAC1, CEP104, DAPK2, KIDINS220, GLYATL2, MTAP, LECT2, LIN52, TGFB2, PCNX1, MAP2K6, MNAT1, USP4, ETS1, RAPGEF4, FOXJ3, CHRNA3, EHMT1, CHI3L2, GLI3, CDH19, ERP27, ZNF75D, PTGDR, OPALIN, PPHLN1, CDC14A, ANKRD29, ZFPM2, CLMP, KLHL29, SIAH3, DTNA, ODAM, EPB41, MED30, TENM4, ITGA10, GATA2, PALLD, RNF175, FAM81A, NTM, LGI1, TACR1, HMCN1, NEDD4L, LMO2, EPS15, FIRRM, TEX29, ARHGEF2, BCR, MIOS, DENND4A, ARID3A, GSK3B, SLC12A8, PRDM10, ACP6, CHD2, FOXP1, PRSS23, SPECC1, DLX6, IDE, TMEM63B, DNAH10, IL1RAP, NR2E3, H2BC12L, HRH2, SND1, SHLD1, QTMAN, MS4A4E, TNFAIP8, NHSL1, KLF7, PHLDB2, ZNF124, TMEM164, TTYH3, SMIM19, YY1, TANGO6, CD59, RAD51B, FBLN2, ALMS1, PPM1F, OLFM4, CPEB2, KDM6A, EID1, DHX9, ABCD4, SPMIP2, EN2, TMED5, RAB11FIP5, PCSK6, ARHGEF6, PTPRN2, DYNC1H1, HRH1, TMEM132B, ME3, SEMA4D, NTF3, HNF1B, KCNK7, PLPPR5, MSH3, APP, ANKRD33, BPIFA1, MAP3K3, GCNT3, NPAS2, MAPRE3, RNF125, LGR5, SORT1, PHACTR4, NABP1, NFX1, STIM1, OSBPL10, PSG5, SAYSD1, DCSTAMP, PKIG, MTHFD2, ADCY9, BCL2A1, MTR, SMIM45, MRPS27, ASAP2, RANBP9, NHEJ1, PLA2G6, DIP2C, FAM193A, SETMAR, PLA2G2D, LGALSL, TEX101, CARS2, ATP6V1C2, TMEM45B, MAP3K7, SPIRE1, MAGI1, FAM89A, PPP1R12B, ENTPD2, LRP5, PRUNE2, HNRNPL, APBB2, ARHGEF38, IL1RAPL2, CA1, RNF38, SHANK3

Column: 41467_2023_37699_MOESM7_ESM.xls-Supplementary_Data_3-Unnamed_2
Caption: chromatin using sequencing (ATAC-seq) in cells treated with vehicle or serine, respectively (Supplementary Data **3**)  Supplementary Data 3
Genes (1366): UBE2E3, TBC1D5, PSMD6, SEMA4B, ATP8B3, HAUS1, MKS1, MELK, TASOR, PITPNB, ATP6V1C2, FAM193A, SLC61A1, AKAP4, CCDC81, TMEM273, DDX25, SPATA3, CMA1, PPIP5K2, SULF2, PRIMA1, ZNF638, CSNK2A3, ADGRA3, AFF3, RERE, ABCC4, TBC1D24, SUGT1, TBL1XR1, LDLRAD2, OLFM4, PLXNC1, FRYL, GRB10, AP1B1, P2RY4, POLR1A, CHST4, ATP1A2, PKIG, IFNG, EDAR, VPS35L, BCR, MSRB3, RASD2, DLX6, LRRC41, SPEF2, RFX5, SPAG1, ANGPT1, FBLN7, CDK13, OSBPL2, GRIN2B, DENND2B, GMCL2, SPIDR, PLEKHM1, SACS, GPR12, IL21, SRSF12, IRGM, MTRR, PAM, SUSD2, SYNE2, BTBD2, OSBPL10, PRKCE, HINFP, KRT6A, RECK, CASP5, PPP1R36, TMEFF1, IREB2, EXT2, FRY, LTBP1, PLPPR1, MAPKAP1, SSBP2, KRT8, TEX51, UAP1, FAM110D, ARSG, TUBGCP6, PDE4D, COL7A1, ABCD4, DOCK5, EPS15, DLGAP5, MAPK10, SEMA6A, DR1, TFPI, SNX18, ANKRD28, MEX3C, SHROOM3, PHTF2, TMEM45B, METTL16, KCNH2, CYP4F8, CTSC, DERA, KIDINS220, GCNT3, FCGR1A, RELN, MAPRE3, CRMP1, PGAP4, GLYATL2, KDM2B, MAP10, RHCE, ATXN7L1, KCTD16, METAP1D, RUNX2, MFAP3L, CD226, GPR179, IFT54, MYLK3, TBC1D2B, MAP3K3, ETFA, ULK1, HELZ2, SYNGR1, DTNA, FIP1L1, ABCB4, SKOR1, BPTF, ANKRD6, LAX1, PPARGC1B, FAM89A, PHACTR1, ARHGEF38, PTGER2, FRMD4A, MID1, CPNE4, CYFIP1, PTPRO, DLGAP1, GRIP1, TMEFF2, IFT70A, DHX9, SHLD1, PTPN12, RPTOR, AFF1, CAMTA1, TRPM7, USP42, TMEM100, COL6A6, ZNF595, VWA3B, CDK5RAP1, ACOT12, UBE2G1, CARTPT, SGMS1, RALA, GLYATL1, FXYD6, IFNL1, MAP3K13, ST14, UTF1, CCR6, NDEL1, RNF212, SERPINA1, ADGRG2, TCEAL9, IQGAP1, ERCC3, FAM171A1, EIF3E, TRPC3, MT3, MAG, HRH1, SPRN, ST3GAL2, CENPK, NEK6, NDRG1, LSM14A, CHRNA3, OSBPL6, GPR83, CR1, STYXL2, COBLL1, DAZL, PCCA, CDH19, PLXNA4, ANKRD33, CPEB2, NFIB, ITGAM, DNAAF11, INO80C, DOCK1, C4orf17, FAM114A2, IL1RAPL2, MYO18A, SPNS3, ARL4AP5, ARHGAP5, DCDC2, DIP2B, ZNF236, TRAPPC9, KIF1B, RANBP9, PDGFC, CHD2, PSMD5, EVI2B, IKZF3, MICAL3, PBX4, SMURF2, VANGL1, LGALS2, ASAP1, KCNQ2, RRM1, CMKLR1, DYRK4, LARP1B, ATF7IP, COX10, ELMO1, SHANK2, PINLYP, MOXD1, HDAC9, EPPK1, CDH9, HIVEP2, SMIM19, STAT3, SLC15A1, DUSP9, CA8, GCLC, CEP44, ESF1, ANOS1, C4orf51, PJA1, VRK1, SPRED2, PRDM16, INTS9, CRTAC1, TAF2, ZNF75D, SERAC1, PALLD, CDH6, RUBCNL, RYR1, PRKAR2B, GPR55, RFT1, PPP1R13L, GAS7, FAM135B, EPB42, TCF4, OR5H2, PLXNA2, C6, E2F5, ABCA10, VPS8, DYNC1H1, PARD3, PIGU, SCRN2, ST7L, SLC24A2, GSK3B, WDR59, STS, GLI3, ACACA, PTPRK, CCNYL1, VMP1, C10orf90, CEP104, SIAH3, GALNTL6, C8B, ZNF19, TSPAN2, TMEM178A, LIMS1, SLC39A5, FLT1, RAC1, RACGAP1, HTR3A, LRPPRC, PLA2G2D, TGFB2, DDHD1, SC5D, CRYZL2P-SEC16B, SCIMP, ROCK1, HAAO, LTBP2, LY6H, OTOA, TCERG1L, ZNF182, MYO1A, GAPDHS, KDF1, RCVRN, ADORA2B, TRAK1, C11orf97, TTLL3, ARHGAP15, TBC1D8, TCF12, MAPK14, UBAC1, PALM3, ZBTB7C, TMED5, MPP7, TXNDC5, IL23R, WDTC1, GAB3, MGMT, NKAIN2, GYS2, HELZ, LYSMD2, TMCC1, RNLS, ARHGEF2, B4GALT6, PRKCI, ZNF43, TEX29, CCDC185, CCN6, CHST1, FIRRM, EMP1, BLVRA, ARHGAP6, CXorf58, LMO2, PTGDR, DENND4A, TIFA, PAGE4, XDH, SLC46A2, PAX2, PLEKHM2, CD200R1L, DAB1, MBNL2, FBH1, PCNX1, SUCLG2, GCC1, CNBD2, TMLHE, FOXK2, SYNJ1, ADAM12, RCAN3, TRIM29, CHD6, PARD6G, ATG7, TINAG, TBXAS1, LRP12, DZIP1L, SYBU, LSM8, TRMT9B, FLNB, HIF3A, ESYT2, MYO5B, SCNN1B, TRIM26, CYP3A5, PLPPR5, ALMS1, PANX1, GRAP2, SHANK1, NBPF26, NYAP2, CENPW, HRH2, GATA2, CTR9, DGLUCY, RHEX, TSHR, SPP1, PCSK6, PLPP4, EHMT1, RAP1GAP2, LCP1, CYP3A43, PELI2, CALD1, GLRX5, ADCY9, CUEDC1, GPR174, KIF5C, SCMH1, HSPB3, GLIS3, BLOC1S5, SHOX, FBXO47, SAMD9, LDLRAD4, KIAA1217, VIRMA, RIN3, PGBD5, LGR4, SDK2, LRIG1, METTL9, THADA, PLA2G2E, TRPC6, MED15, SIL1, NBAS, PCDH8, TPD52L3, ABI2, NOL4, MANBAL, CRIP3, GAB4, LGI1, ELAPOR1, DNAJB6, IGDCC4, RAB30, TRAF3, CDC42EP3, LAMA1, SHANK3, CDC14A, RNF125, RAB11FIP5, CRISP3, NHSL1, HTATIP2, FHL1, SBSPON, HADHB, CFAP69, EVL, KDM6A, BANK1, CDK6, PTCHD1, FADS2, SPRY1, RNASE6, SMAD7, SEPTIN9, ZNF883, TRABD2A, ITPR2, OSBPL3, IHO1, TMEM164, PPHLN1, CC2D2B, MTAP, BEX1, SLC7A8, RICTOR, GABBR2, CEP128, NRAP, IKBKB, DHRS3, PRDM10, BTLA, SH3BP2, MICAL2, TMEM220, CSMD3, LHX1, PTPRN2, CLDN19, PRELID2, PTPN1, SUPT20HL2, USP7, ABTB2, MPP2, STK39, TPO, GIMAP7, XYLT2, CYP11B2, GALNT3, CFAP91, TOGARAM1, NXN, PPA1, YIPF7, SF3B5, NDUFA12, HMCN1, MAP3K1, TMEM248, SYDE1, PLXNA1, AMMECR1L, CACNA1D, TMPRSS5, ALPG, PARP11, SMIM15, HNRNPLL, TTLL4, RBBP8, EPB41, ITPK1, SORCS2, MS4A4E, NCOR2, MTR, IQSEC1, PPP1R12B, DYNC1LI1, AAGAB, FGL1, MAN2B2, PSIP1, ADGRB1, CITED2, RHOB, CHD9, CDC42BPA, GALNT14, AP4E1, SUMO1, STARD8, TRPV4, FNDC3B, RASGEF1B, XYLT1, SCRG1, IFT81, ATP2C2, SLC12A5, DOP1B, ATP2B2, CDH17, DYRK1A, RNF24, YTHDF2, DMXL2, TSEN15, TARS3, FAM114A1, NINL, SLF1, FOXP4, RAPGEF4, TOM1L1, SYNPO2, ARRDC3, WDR31, SLC25A38, SLC25A48, PNMA6E, SPATS2L, UBR1, EGLN3, TRIP12, NUDT10, PTPRA, OR13A1, PRSS2, MOK, KYNU, DSC1, C6orf118, BLM, DIRAS1, HSPBP1, PHLDB2, CLASP2, FGGY, RAB5A, CEP57L1, ARHGAP24, DHRS4, PLA2G6, MCF2L2, DIABLO, OXCT1, SPECC1, RBKS, SAYSD1, CUL1, SPOCK3, ALPL, EP300, PIK3C2A, CA10, ARHGEF6, DYSF, ZSWIM4, CD53, ARHGAP35, UTS2, SLAMF1, IDE, ALDH1A2, SPOCK1, DKK3, MROH7, ALLC, CPLANE2, EIF4ENIF1, SMG7, PHF3, C3orf52, SORT1, PDK1, PHACTR4, TAGAP, WDFY3, SERPINA12, AGMO, EXOC3L2, KAZN, RUFY3, DENND10, CCDC175, AUH, LYRM1, UNCX, ETFB, NHEJ1, OTOP1, SCNN1G, ZNF462, NMRK2, NCF2, NTM, HDAC4, NF1, ZNRF3, ETS1, ARHGAP25, FBXO32, RGS9, FAP, ENTPD2, ABCA8, KLF7, TCF7L2, PAK5, MLN, GFRA1, MTMR2, RTP2, KCNAB2, TRIM31, APIP, NOL8, TGM4, PPP2R2D, TRMO, SVEP1, PRKN, SVIL, PDE10A, PARP4, CDC16, ANKS1B, PCMTD1, ZBTB8A, CRY1, TNIK, PRDM15, NTNG1, KDM6B, NABP1, TAGLN3, PLXDC2, TMEM163, MRPL36, KCNG2, ZBED1, WNT10A, MICALL2, ELOA2, PKIB, RXYLT1, RPA3, TRAPPC2, PTPN2, GPATCH2, TGM6, DUSP7, PIEZO2, RFX8, TGM3, BSPH1, MAP2, ABCB11, CYTH3, NCCRP1, HDDC2, SEMA5B, CD59, SIGLEC5, ST18, EXTL2, PSG5, SFTPD, SPMIP2, LIG4, PPID, KLHL3, RIPOR2, ADAP1, RSF1, P2RY8, MNAT1, TMEM131, PRKCA, ENTREP2, APBB2, CCDC6, MECOM, HAGH, NCOA7, DIAPH1, PANK4, PSMD1, DAPK1, SDSL, WIPF3, CDH7, TMEM63B, TNRC6A, FGD6, PIK3CD, CEACAM16, PKNOX1, SERPINB6, DAB2, LGR5, SAMD4A, TAFA5, PDE4B, PHYHIP, TRIM69, STIM1, RUSC2, OR1E2, GPR39, PDE8A, ATAD2B, SMARCA4, LRMDA, ACVR2B, C14orf132, NFKBIZ, MMP23B, VPS41, SGPP1, APLF, PCNT, SLC22A8, SPAG16, AKNA, TANGO6, EPHB1, P4HA3, TFEB, FANK1, RBBP6, ACP6, PCM1, HLX, STAC, VPS26C, GRM7, TMEM132B, RNF182, RIN2, ZFTRAF1, IL1RAP, KCNK10, PLBD1, SIRT1, ABRAXAS1, SEL1L3, RNF38, INHBA, MYT1L, LILRA2, GALNT10, SLC35C1, PPP2R2C, ENPP6, SPINK14, RIMKLB, SNX14, RAMACL, MBNL1, SND1, CUZD1, ITM2B, B3GNT3, CEP162, OLIG3, PIR, EMILIN3, GPR82, ARID5B, ANTXR2, RBM27, BMP6, ULK4, ACTL9, GCNT4, CHI3L2, UNC5D, IRAG2, KCNMA1, RNF175, PIK3R6, GPCPD1, YAF2, MVB12B, LECT2, CPA5, FCRL5, TLE4, RALGAPA2, NR2E3, TACR1, GRIK5, CENPP, MFAP4, SLC37A3, ZNRF2, RALGPS1, CITED1, ACSM4, CFAP299, TTC23, BEX3, NOS1AP, ZNF124, FYN, GAK, TMCO4, KLHL36, CA1, ME3, PRICKLE2, CHRDL1, PLD1, SLC13A3, GPR135, SLC41A2, CHAD, CTNND2, CCDC141, UCHL5, SNPH, AHNAK, KIAA0040, MKLN1, FFAR2, SRCIN1, STRN3, EN2, PLAAT4, PLA2G4A, GZMB, RC3H2, NPAS2, SHC3, PODXL2, IL17RE, GRIK4, AKR1B1, QPCT, KLHL38, STARD13, APP, CNTNAP2, DIP2C, TRIP4, DAB2IP, RXRG, SLC20A2, SLC22A23, LGALS8, KIF14, MATN2, HNRNPL, BCL2A1, BBS9, POU4F3, DEPDC4, RPS14, XIRP2, ARID1B, NKIRAS1, LEMD3, C1QTNF2, HBP1, MYCBP2, ZFP64, XPO4, ATP8A1, BPIFA1, MRPL48, MITF, C6orf58, ETV6, CNKSR3, DNMBP, AAK1, CDNF, CDCA7L, PGM1, MPPED2, GPR142, OR10P1, COL4A2, SMIM43, IL37, OAS2, TCEA3, COLEC12, PEBP4, GNAO1, UBQLN1, CACNA1A, MIER1, IFI44, MINAR1, P3H2, SRFBP1, CRACR2A, APBA2, BFSP2, PRSS56, CCDC149, OSBPL9, SAMD12, CD300A, COLQ, NFIL3, SLC25A26, ERN1, DCSTAMP, SEMA4D, STK10, EVI5, CASP10, LRP5, OR2T33, TNXB, PLCL2, SARDH, RPH3A, AHI1, RABGAP1L, LOXL4, SLC7A3, CXCL17, SMIM45, MYRIP, TACR3, NEDD4L, CARMIL1, SUV39H1, TMOD3, TEX101, MIPEP, C16orf82, UTRN, SMYD3, TENM4, NR3C2, DAPP1, RNF152, SIK3, FTO, INPP4B, CRCT1, KCNC2, FOXN2, DTNBP1, ARID3A, ACAD10, ZBED8, SLC36A3, PDZD2, AGPAT3, MAIP1, EEIG2, PRUNE2, HBZ, JAKMIP1, RAC2, CRTC3, GMDS, TRPM1, ELL2, BMPR1B, CLMP, UBXN11, GATB, CEP89, CASZ1, ANKRD17, KLF9, ANKFY1, SYNJ2, REPIN1, PLCB1, CTPS2, KSR2, TSPAN33, ZNF444, UTP25, DLG1, ANKRD26, FAM180A, C1QB, IFNA1, EMC3, CDH3, SH3RF2, OPALIN, ODAM, KLHL29, LRRN3, C3, ENAH, STK4, PDLIM1, ARHGEF3, PLB1, PNLIPRP3, INSYN2A, PEMT, ELN, UQCC1, H2BC12L, LYZL1, YY1, PCDHA4, ZDHHC2, AIFM2, NANS, CIZ1, SORBS3, CTIF, PRM1, PEAK1, SCNN1A, DTX2, TBC1D26, SMAD4, ZNF20, SFXN4, MMRN1, OR52N2, CHRNA7, PDCD11, HNRNPC, PLA2G4C, MTMR7, ATOH1, CD36, FBLN2, NYX, ARID1A, NRCAM, MRTFA, GOLIM4, SSX2IP, SLIT1, ITGAV, SERPINB13, BRD4, SERPING1, DPF3, STAM, DCUN1D4, SLC4A5, GLIPR1L2, COL27A1, MED30, PHLDB3, PLAGL1, FAM194C, KCNK7, EID1, CYP24A1, RFX2, TMEM64, MSH3, AUTS2, CFAP100, CDC42EP4, RGS6, CCDC57, STAT1, HNF1B, PRKCB, CCER1, NTF3, DLEU7, MN1, FOXL2NB, ZNF536, KIAA1549L, BRINP2, ACVR1, PLK2, AFAP1, SEC22C, XK, NFX1, LINC01897, TRPM5, CACNA2D1, ANKRD31, TMC6, PDIK1L, KCTD12, CAST, PPP4R4, SLC7A1, MAP7D3, UVRAG, CLNS1A, RAD51B, FOXP1, AFAP1L1, ITGA9, MAX, DNAH10, ACTR3C, MMP14, SMC6, PLK3, TP63, SOAT2, USP24, SOD2, ZCCHC7, QTMAN, CASKIN1, NEURL1, NBPF1, DDX46, KRTAP5-7, PDZRN3, MMP9, CRLF2, PPM1F, CPNE3, GABRB3, TIAM1, SCN7A, VPS13A, TANC1, ASXL3, MS4A4A, PSTPIP2, TRAF3IP3, FAM204A, SLC12A8, CEP295, MTHFD2, KDM4B, NLRP3, SYNE1, EGFR, ASS1, MYL4, MYD88, RFX3, MYO5C, CACHD1, CARS2, USP4, MTSS1, GPR137B, MSI2, TXNDC2, TTYH3, AKAP9, SPIRE1, VAPB, MRPS27, PDE1C, GREB1, TEAD1, CYTH1, LGALSL, KALRN, FBXL20, GNGT2, CCDC190, SOCS2, ABLIM2, SLC9A7, DAPK2, ADARB1, LIN52, CACNG5, IGSF11, MEMO1, TNNI1, TNFAIP8, CYRIA, ITGA10, ADAMTS20, CYSLTR2, HLA-DOA, ZFPM2, RAN, MTUS2, OCA2, CNOT10, RP1, TEC, P2RX7, BDNF, URGCP, PPP1R3A, TWIST2, SP140, SLC38A6, HIPK3, ASAP2, ATP6V1E2, NEK1, CHMP3, DRC1, ERVK3-1, ERP27, BMPR2, MIOS, MBP, NRIP1, MOV10, KDM4C, BNIP5, ANO2, SNRNP200, TMEM150C, OSBP2, EFHB, GSN, TLE3, TESPA1, MDGA2, TMC7, MERTK, PABPC3, TRAPPC13, SLC7A7, CHRM3, EIF4G3, ITGA8, NFIA, MAP3K7, EFNB1, MCPH1, LDLRAP1, FOXJ3, ZDHHC11B, GPR25, TRIP11, BHLHE23, SCN2A, GSTCD, PARD3B, OSBPL11, PXK, MUC5AC, PRDM5, FBXO27, DLG3, CACNA1B, PRCP, FAM81A, LYRM9, MIX23, ANKRD29, PRSS23, SETMAR, ERCC6L2, GPR160, MAP2K6, WSCD1, MAGI1, DISC1, BLOC1S3, ANK3, CDKN3, NF2, CAMK2B, RBFOX3, AP1S2, CTSL, GPRIN3, GALNT13
